Source: Rummagene, which extracts columns of genes from supplementary tables. Genes are given as human symbols even where the study used another organism, and not in the table's order.

Genes (358): ABCB1 ABCG2 ACKR3 ACOX2 ACTL8 ADAMTS15 ADCY1 ADGRV1 AGMAT AGMO AKAP12 AKAP19 AKR7A3 ALDOB ALOX15B AMDHD1 AMER3 ANKRD29 ANPEP ANXA13 AOAH APOA1 APOB APOD ARHGAP22 ARHGEF4 AUNIP B3GNT4 B3GNT6 BARX2 BHLHA15 BICC1 BMP3 BOLA3 BTN1A1 C3orf70 C6orf15 CA1 CA8 CACNA1E CACNA2D1 CACNB2 CAD CAPN13 CARNS1 CAVIN1 CCDC3 CCL20 CCN2 CCND2 CD101 CD1D CD36 CD38 CD74 CD8B CDC45 CDH7 CELF5 CENPH CFAP221 CGREF1 CHAC1 CHAC2 CHGA CHST5 CIMIP2C CLCN4 CLDN2 CLSPN COL12A1 COL6A2 CPE CPLX1 CPNE7 CPS1 CR2 CTNNA3 CTPS1 CXCL2 CYP3A4 CYP4F2 DAB2 DACH1 DAPK2 DCHS1 DDC DDIAS DDN DHRS11 DMBX1 DNAJC6 DPEP1 DRP2 DSCC1 DSG3 DTNA DUOX2 DUSP5 E2F1 EDN3 EFR3B EML1 ENPP1 ENPP2 ENTREP1 EREG ERFE ERICH4 ESCO2 ETV4 ETV5 F12 FABP1 FABP5 FABP6 FAM124A FAM135A FAM20C FAXDC2 FCAMR FCMR FFAR2 FGFBP1 FKBP5 FLRT1 FOXP2 FREM1 FRMD1 FSTL3 GAL GALNT18 GBA3 GDPD2 GFRA1 GLA GLIPR2 GNAZ GNB3 GP2 GPA33 GPER1 GPR3 GRB10 GRK1 HAAO HAP1 HECW2 HEPACAM2 HEPH HLA-DRA HLA-DRB1 HLA-DRB5 HSPA2 HTR1D IFI27 IL6R IRF8 ISX JAM3 KCNC4 KCNF1 KCNJ2 KIT KLF2 KLHL13 KLK11 KRT13 KRT20 LAMA1 LGI2 LIPG LRP8 LRRC19 LRRC4 LRRC66 LYAR MALRD1 MAP6D1 MCM10 MCOLN3 MEF2C MELTF MEP1A MFSD2A MLN MMEL1 MMP1 MMP7 MOGAT2 MOGAT3 MPP1 MT1A MT1F MT1G MT1X MT2A MTCL1 MTFP1 MUC12 MUC17 MUC2 MUC5B MYEOV MYRFL MYRIP MYT1 NAALADL1 NAT2 NCALD NCR3LG1 NDNF NELL2 NEU4 NEUROG3 NME1 NMUR2 NPTX2 NR0B2 NR1H4 NR1I2 ONECUT2 OXER1 PAPSS2 PARVB PCDHGA6 PCDHGA7 PCLO PCSK1N PCYT1B PDE2A PDE3A PDGFA PDLIM4 PDSS1 PERM1 PI3 PID1 PIGR PIGW PITPNM2 PIWIL1 PKD1L1 PLAUR PLXDC2 PMP22 PNCK POLR3G POP1 PPIL1 PRELID3A PRKACB PROCR PRUNE2 PSMG1 PTPRB PTPRR R3HDML RAB3A RARRES1 RCAN2 REG4 RFLNB RGS16 RGS2 RRS1 RUBCNL SACS SAMD3 SAMD5 SASS6 SEMA6A SGK1 SH2D5 SHROOM4 SIK1 SIM2 SKAP1 SLC16A7 SLC17A9 SLC18A1 SLC26A3 SLC27A5 SLC2A5 SLC2A9 SLC30A2 SLC30A4 SLC35F3 SLC35G1 SLC3A1 SLC43A2 SLC49A3 SLC51B SLC5A1 SLC5A9 SLC6A19 SLC6A8 SLC7A9 SLC9B2 SLFN11 SMIM24 SNAI1 SNX10 SOAT1 SOCS2 SP140L SPINK5 SPRY4 SRPX SSUH2 ST6GALNAC3 STARD9 STK33 SULT1B1 SULT2A1 SUSD2 SYN2 SYT13 TBC1D9 TBXAS1 TCHH TERT TFCP2L1 TFEC TGFB2 THBS1 TM4SF4 TM6SF2 TMEM200A TMEM25 TMEM52 TMEM98 TNFRSF11B TNS4 TPH1 TRIP13 TRPM6 TRPV6 TSPAN18 TSPAN7 TTL TUBA1B TUBA1C TUBAL3 TUBG1 UGT2B17 UPP1 URB2 VNN1 VSNL1 WDR4 WDR62 WNT3 XDH XPNPEP2 XRCC2 ZC3H12C ZNF662
Column: pnas.2309902121.sd01.xlsx-Dataset_S1-Dataset_S1

Genes (529): AASS ABAT ABCA1 ABCA12 ABCG1 ABHD12B ABHD2 ACAA1 ACHE ACKR2 ACP3 ACP5 ACSL5 ACSM3 ADH1C ADHFE1 ADRA2C AGFG2 AKAP3 ALDH1L1 ALDH3A1 ALDH3B2 ALG10B ALPP ALS2CL AMH ANK1 ANKFN1 ANKRD34A ANTXR1 ANXA1 ANXA10 ANXA9 AP3B2 APBB1 APOBEC1 APOBEC3H APOC1 APOE AQP2 AQP3 AQP5 AQP6 AQP7 ARHGAP23 ARHGAP24 ARHGAP40 ARHGDIB ARHGEF40 ARK2C ARSJ ASIC4 ATG9B ATP6V1B1 ATP7B B3GALNT1 BCAS1 BCAT1 BCL6 BEX2 BEX4 BHLHE41 BICDL2 BMERB1 BMF BPIFB1 BTBD16 C14orf132 C2 C20orf202 C3orf18 C3orf52 CA11 CAB39L CADPS CALCOCO1 CAPS CARD6 CBLN3 CCDC170 CCDC191 CCDC60 CCDC69 CCDC80 CD40 CD72 CDH11 CECR2 CELSR1 CELSR3 CEMIP CERCAM CFAP65 CFAP70 CFAP96 CFD CGN CHD3 CHST11 CHST3 CILP2 CIMAP1B CLDN16 CLDN9 CLDND2 CLEC2D CLIC3 CMTM6 COL11A2 COL27A1 COL4A3 COL5A3 COL7A1 COL9A2 COLGALT2 CRACR2A CRIP2 CRYM CSRNP1 CTDSPL CTSH CTSO CXCL6 CYGB CYLD CYP2B6 CYP2W1 DAPK1 DAPP1 DCDC2 DHRS2 DHRS3 DKK1 DKK3 DNAH1 DNAH3 DOCK3 DPYSL3 DRAM1 EDIL3 EEF1A2 EFEMP2 EFNB3 ELFN2 ELK3 ERICH5 ETFBKMT F5 FBLN1 FGFR2 FGFR3 FLRT3 FOXJ1 FOXQ1 FREM2 FRMD4B FRMPD2 FRMPD3 G0S2 GABARAPL1 GABRE GABRP GAD1 GALNT14 GALNT5 GATA3 GCSAM GLP1R GLRB GNA15 GPC4 GPR137B GPR15LG GPR87 GPSM3 GPX3 GRAMD1A GRAMD1C GRHL3 GRIP1 GSTA1 GSTM3 GUCY1A1 GUCY1B1 H1-0 H1-2 H2AC11 H2AC6 H2BC11 H2BC12 H2BC21 H2BC5 H3C10 H4C16 H4C8 HCAR1 HDGFL3 HFE HK1 HMGCS2 HOMER2 HOXA7 HOXD8 HOXD9 HPX HS3ST5 HS3ST6 HSPB1 HSPB8 HUNK ICAM1 ICAM5 IFIT2 IFITM2 IGSF10 IGSF22 IKZF2 IL17RC IL17RE IL1R1 ING4 INHA IP6K2 IQSEC1 IRX2 ITGB2 IYD JAZF1 JHY KAT2B KBTBD12 KCNH8 KCNK15 KIAA0513 KISS1 KL KLF15 KLHDC7A KLHDC8B KLHL24 KLK3 KLK6 KRT4 KYNU LAMB2 LCN2 LDHD LEMD1 LGI4 LIFR LIPH LIX1L LMCD1 LMO7 LMX1B LONRF2 LOXL1 LOXL4 LPAR6 LRP12 LRP2 LRRC31 LRRN1 LY6D LY6G6C LYPD2 MAB21L4 MAGIX MANSC1 MB MBNL2 ME3 MED12L MEIS1 MEIS2 MITF MKRN2OS MME MMRN2 MPDZ MPIG6B MR1 MRAS MST1 MUC1 MUC20 MYO3A MYO5A NAALADL2 NATD1 NAV1 NCF2 NDP NDRG2 NEURL3 NFAT5 NFATC1 NFATC4 NHS NKPD1 NLGN3 NLRP1 NME5 NNT NPFFR1 NPY1R NRCAM NRN1 NSG1 NTF3 NTF4 NUDT12 NXPH4 NYNRIN OBSL1 ODAM OLFM2 OLFML2A ONECUT3 OXCT1 PALM3 PARP8 PCDH7 PCDHB14 PCP2 PDE6B PDGFC PDIA2 PDZK1IP1 PDZRN3 PFKFB4 PGF PKD1L2 PKHD1 PLA2G4A PLA2G4E PLAAT2 PLAG1 PLCB2 PLCD1 PLOD2 PLXNB1 PLXND1 PMM1 PODNL1 PPL PPM1L PPP1R3B PPP2R2C PRDM1 PRKCH PRKG2 PRKN PROM2 PSCA PSTPIP2 PTGS1 PTK7 PTPN22 PTPRG PXDC1 QPCT QPRT RAB27B RAB37 RAB5A RARG RARRES2 RASAL1 RASL11B RASSF2 RASSF5 RBM5 RBP1 RDH8 REEP1 RFTN1 RGCC RGL1 RGMA RGS9BP RHBDL2 RIMKLB RIMS2 RIMS4 RIN3 RNF144B RNF39 RORA RORC RRAD S100A4 S100P S1PR2 SATB1 SCAMP5 SCARA3 SCEL SEMA4A SERPINA1 SERPINB5 SFRP5 SFTA2 SFTPA2 SGK2 SH3BGRL SH3BP5 SH3GL3 SHH SHISA4 SIGLEC15 SIRPA SIX4 SLC2A10 SLC2A14 SLC38A4 SLC43A1 SLC4A3 SLC4A4 SLC9A4 SLC9C1 SMAD9 SMARCA1 SMIM14 SMOC2 SMPD1 SNCAIP SNCG SPAG8 SPEG SPIN4 SPINK1 SPON1 SPTSSB SRMS ST6GAL1 STC1 STEAP4 STK31 STON1 STON2 STX1B SULT1E1 SYNGR1 SYNPR SYT17 SYT7 TACSTD2 TAS2R14 TBX18 TBX20 TBX6 TCAF2 TFF2 TGFB1 THNSL2 TIAM1 TIMP3 TINCR TLE2 TLR9 TMEM176A TMEM74B TMEM86A TMPRSS13 TMT1A TNFRSF19 TNNC1 TNNT1 TPBG TPO TPPP3 TRAK1 TRANK1 TRIP6 TRPS1 TSC22D1 TSHZ1 TTC21A TTC28 UNC5A UPK2 UPK3A UPK3B USP2 UST UTRN VAMP5 VASN VGLL1 VGLL3 VILL VLDLR VSIG2 VSIR VSTM2L VTCN1 VWA2 VWA5A VWDE WFDC2 WNT11 WNT7A XAF1 XKR5 XKRX XPC YPEL2 YPEL3 ZBTB47 ZNF160 ZNF28 ZNF304 ZNF345 ZNF468 ZNF493 ZNF512B ZNF528 ZNF548 ZNF675 ZNF69 ZNF736 ZNF737 ZNF763 ZNF773 ZNF821 ZNF83 ZNF846 ZNF853
Column: pnas.2309902121.sd01.xlsx-Dataset_S1-Unnamed_7

Genes (1541): AAAS AAMP ABCA2 ABCA3 ABCB1 ABCB6 ABCC10 ABCC3 ABCC4 ABCC5 ABCD3 ABCG2 ABHD17A ABHD3 ABRAXAS1 ABRAXAS2 ACACA ACBD3 ACLY ACOX1 ACSL1 ACSL3 ACSL4 ACSL5 ACSS2 ACTB ACTN1 ACTN4 ACTR2 ACTR3 ACVR1 ACVR1B ADAM10 ADAM15 ADAM17 ADAM9 ADCY6 ADCY9 ADGRG1 ADK ADRA2A ADRM1 ADSL AFF4 AFG3L2 AGO2 AGPAT2 AGR2 AHCY AHNAK AIMP1 AIMP2 AKR1B1 AKR1C3 ALCAM ALDH3B1 ALDH9A1 ALDOA ALDOC ALG11 AMOTL2 ANKFY1 ANKRD13A ANKRD46 ANO1 ANO6 ANTXR2 ANXA1 ANXA11 ANXA13 ANXA2 ANXA3 ANXA4 AP1AR AP1M2 AP2A1 AP2A2 AP2B1 AP2M1 AP5Z1 APEX2 APLF APLP2 APOL2 APP APRT AQP5 ARCN1 ARF1 ARF6 ARFGAP1 ARHGAP1 ARHGAP26 ARIH1 ARL6IP1 ARL6IP5 ARL8B ARRDC3 ASXL2 ATIC ATP10B ATP11B ATP13A3 ATP1A1 ATP1B1 ATP2A2 ATP2B1 ATP2C1 ATP2C2 ATP6V0A2 ATP6V0D1 ATP6V1C2 ATP6V1E1 ATP6V1H ATP7B ATP8A1 ATP8B1 ATXN10 ATXN3 AUP1 AZIN1 BABAM1 BABAM2 BAG2 BAG6 BAIAP2 BAIAP2L1 BAX BCAP31 BCL2L1 BCO1 BCOR BET1 BET1L BIRC2 BIRC3 BIRC6 BKGD BLOC1S1 BORCS5 BRAP BRCC3 BRWD3 BTBD10 BTN2A1 BTN3A3 BUB1B BUB3 BUD23 C11orf58 C18orf32 C1orf21 C2orf72 C3orf38 C5orf15 CA12 CA9 CACFD1 CACYBP CAD CALCOCO2 CALM3 CAND1 CANT1 CAPN1 CAPN15 CAPN2 CAPN5 CAPRIN1 CAPZA2 CASK CAV1 CAVIN3 CBR1 CBX1 CBX3 CBX5 CCAR2 CCDC47 CCDC50 CCDC6 CCDC71L CCND2 CCT2 CCT3 CCT4 CCT5 CCT6A CCT7 CCT8 CD276 CD320 CD44 CD46 CD47 CD81 CD9 CDA CDC37 CDC42 CDC42SE2 CDC50A CDC73 CDH17 CDH3 CDHR5 CDIN1 CDIP1 CDK1 CDK5RAP3 CDK6 CDYL CELF1 CEP131 CEP85 CERK CERS6 CETN1 CFAP36 CFDP1 CFL2 CGN CHIC1 CHIC2 CHMP2B CHMP4B CIB1 CIDEB CLCN2 CLCN6 CLDN1 CLDN12 CLDN15 CLDN18 CLDN3 CLIC1 CLINT1 CLPTM1 CLTA CLTC CMAS CMIP CMPK1 CNBP CNNM3 CNNM4 CNOT9 CNP COL17A1 COMT COPA COPB1 COPG1 COPS2 COPS3 COPS5 COPS7B COPZ1 CPD CPNE1 CPNE3 CPSF6 CRB3 CRIM1 CRY2 CSDE1 CSE1L CSNK1A1 CSNK1G1 CSTF2 CSTF2T CTBP2 CTNNA1 CTNNB1 CTNND1 CUEDC2 CUL1 CUL2 CUL3 CUL5 CUL7 CXADR CYB5B CYB5R3 CYBRD1 CYFIP1 CYP4F12 CYP4F2 CYP51A1 CYRIB DAG1 DARS1 DAZAP2 DBI DCAF5 DCAF6 DCAF7 DCAKD DCPS DCTN1 DCUN1D1 DDB1 DDC DDI2 DDIT4 DDR1 DDX1 DDX39A DDX39B DEK DERA DFFB DGAT1 DHCR24 DHCR7 DHRS3 DHRS7 DHX9 DIAPH1 DIP2B DLG1 DMD DNAJA2 DNAJB12 DNAJB2 DNAJB6 DNAJC13 DNAJC5 DNAJC7 DNAJC8 DNM2 DOCK5 DPAGT1 DPM1 DPY30 DPYSL2 DSG2 DSP DSTN DTX2 DTX3L DUOXA2 DUT DVL2 DYNC1H1 DYNLRB1 EDC4 EEA1 EEF1A1 EEF1D EEF1G EEF2 EEF2K EFNB1 EFR3A EGFR EGLN3 EHD1 EIF1AX EIF2S3 EIF3A EIF3B EIF3C EIF3E EIF3G EIF3I EIF3M EIF4A1 EIF5A EIF5B ELAVL1 ELMO2 ELOC EMC4 EMC7 EMC8 EML3 EML4 ENO1 EPB41L1 EPB41L2 EPCAM EPHA2 EPN1 EPN2 EPN3 EPPK1 EPS15 EPS15L1 EPS8L3 ERBB2 ERBB3 ERGIC2 ERGIC3 ERH ERO1A ESD EVA1A EXOC4 EZR F11R F2RL1 F3 FAABTP FAAH FABP1 FADS2 FAF1 FAF2 FAM111A FAM120A FAM174B FAM177A1 FAM234A FANCD2 FANCI FARP2 FARSA FARSB FAS FASN FAT1 FCGRT FDFT1 FGFR4 FHL2 FIS1 FKBP4 FLNB FLNC FLOT2 FLVCR1 FLVCR2 FXYD3 FZD1 FZD5 FZD7 FZR1 GAPDH GART GBE1 GBF1 GCC2 GDAP2 GDI2 GDPD1 GEMIN5 GFPT1 GFUS GGA1 GGA3 GGCT GGCX GIGYF2 GINM1 GJB1 GJB2 GJB3 GLO1 GLYR1 GMDS GMPS GNA11 GNAI1 GNAI2 GNAI3 GNAS GNB1 GNB2 GNG12 GOLGA2 GOLGA7 GOLGB1 GOLT1B GORASP2 GPA33 GPI GPR107 GPR108 GPR157 GPR35 GPR39 GPRC5A GPRC5B GPRC5C GPS1 GRB2 GRK7 GSTM3 GSTO1 GSTP1 GUCY2C H2AC4 H2AJ H2AX H2AZ2 H2BC11 H2BC5 H2BC9 H3-3B H4C8 HACD2 HAT1 HDAC1 HDAC2 HDGF HERC1 HGS HILPDA HINT1 HIP1R HIVEP1 HK2 HLA-A HLA-C HLA-E HM13 HMGB1 HMGB2 HMGB3 HMGCR HMOX2 HNF4A HNRNPA1 HNRNPA2B1 HNRNPA3 HNRNPAB HNRNPC HNRNPD HNRNPDL HNRNPF HNRNPH1 HNRNPK HNRNPL HNRNPM HNRNPR HNRNPU HNRNPUL1 HPCAL1 HPRT1 HSD17B11 HSD17B12 HSP90AA1 HSP90AB1 HSPA1A HSPA8 HSPD1 HSPH1 HTATIP2 HTT HUWE1 IDE IDH1 IDI1 IER3IP1 IFITM1 IFNGR1 IGF2BP2 IGF2BP3 IL32 ILF2 ILF3 ILRUN IMMT IMPACT IMPDH1 IMPDH2 INF2 INTS7 INTS9 IPO5 IQGAP1 IQGAP2 IST1 ITCH ITGA2 ITGA3 ITGA6 ITGB1 ITGB4 ITGB8 ITM2B ITM2C ITPA ITPR3 ITSN2 JAG1 JAK1 JUP KCMF1 KCNK1 KCNK5 KCNQ1 KCTD10 KCTD9 KDM3A KDM4A KDM4B KDM5B KDM5C KDM6A KDSR KHDRBS1 KHSRP KIAA0319L KIDINS220 KIF16B KIF23 KIRREL1 KITLG KLHL7 KMT2A KPNA5 KPNA6 KPNB1 KRAS KREMEN1 KRT18 KRT5 KRTCAP3 KTN1 LAGE3 LAMTOR1 LANCL1 LARP1 LASP1 LBR LDAF1 LDHA LDHB LDLR LEO1 LGALS3 LGALS4 LGALS8 LIN7C LLGL1 LLGL2 LMAN1 LMBRD2 LMNA LMNB1 LMNB2 LNPK LNX2 LPCAT2 LRBA LRRC1 LRRC57 LRRC58 LSM5 LSM7 LSR LSS LTA4H LYN LYPLA1 MACC1 MACROH2A1 MACROH2A2 MAP2K1 MAPRE1 MARCHF8 MARCKS MARVELD2 MAT2B MBOAT2 MBOAT7 MCL1 MCM4 MCM5 MCM6 MCM7 MED16 MED27 MED4 MERTK MET MFAP3L MFSD1 MFSD6 MGAT5 MGMT MGRN1 MGST1 MGST2 MIB1 MIB2 MICAL1 MIF MINDY1 MINDY2 MINK1 MISP MKRN1 MLF1 MORC3 MORF4L1 MPRIP MPZL1 MPZL2 MSMO1 MTCL2 MTHFD1 MTURN MTX1 MUC1 MUC12 MUC13 MUC17 MVB12A MVD MVK MVP MX1 MYC MYCBP MYH14 MYH9 MYL12A MYL6 MYO15B MYO1B MYO1C MYO1D MYO6 MYOF MYSM1 NAA10 NAA15 NAA50 NACA NAPEPLD NASP NAT2 NBAS NCAPD2 NCKAP1 NCLN NCOA4 NCR3LG1 NDFIP1 NDFIP2 NDRG1 NDUFA8 NECTIN2 NECTIN3 NEDD4 NEDD4L NEDD8 NEK6 NGEF NGLY1 NHERF1 NIPAL1 NME1-NME2 NMI NMUR2 NOC2L NOL11 NOMO1 NOMO3 NONO NOP56 NOSTRIN NOX1 NPC1 NPDC1 NPLOC4 NPSR1 NPTN NQO1 NSDHL NSFL1C NTPCR NUB1 NUCLEOLIN NUDT21 NUDT22 NUMA1 NUP107 NUP133 NUP153 NUP155 NUP160 NUP188 NUP205 NUP37 NUP58 NUP93 NUP98 NVL NWD2 NYNRIN OCLN OCRL OGA OGFR OGT OLA1 ORC1 ORMDL3 OSTM1 OTUB1 OTUD7B OTULIN PAAF1 PABPC1 PABPC4 PACSIN3 PAICS PAM PAPSS1 PAPSS2 PARD6B PARP1 PARP10 PARP12 PARP14 PARP9 PBLD PBRM1 PCBP1 PCBP2 PCDH1 PCK1 PCLAF PCM1 PCNA PCNX3 PDCD10 PDCD4 PDCD6IP PDIA3 PDIA4 PDLIM5 PDZK1 PDZK1IP1 PEBP1 PEDS1-UBE2V1 PEG10 PELI1 PFDN1 PFDN5 PFKFB3 PFKFB4 PFKL PFKP PFN1 PGAM1 PGAM5 PGD PGK1 PGM1 PGRMC1 PGRMC2 PHGDH PI4K2A PI4K2B PICALM PIEZO1 PIK3C2A PIK3C2B PIP5K1A PIP5K1C PITPNA PITPNB PKM PKP2 PKP4 PLAA PLAAT3 PLCB3 PLD2 PLD3 PLEC PLPP3 PLSCR1 PLXDC2 PLXNB2 PML PNKD PNMA1 PNP PODXL POF1B POLD1 POLR1B POLR2A POMK POR PPA1 PPCS PPDPF PPIA PPL PPM1B PPM1G PPP1CA PPP1CC PPP2CA PPP2CB PPP2R1A PPP2R2A PPP3CA PPP4C PPP4R2 PRAF2 PRDX1 PRDX2 PRDX6 PRKAA1 PRKAG1 PRKAR1A PRKAR1B PRKCD PRKCI PRKDC PRMT5 PROM1 PRPF19 PRPF38A PRPF40A PRPF8 PRPSAP1 PRR15L PRXL2B PSEN1 PSMA1 PSMA2 PSMA3 PSMA4 PSMA5 PSMA6 PSMB10 PSMB3 PSMB4 PSMB5 PSMC1 PSMC2 PSMC3 PSMD1 PSMD13 PSMD14 PSMD2 PSMD3 PSMD4 PSMD7 PSMD8 PSMD9 PSME2 PSME3 PTBP1 PTBP3 PTGES3 PTMA PTOV1 PTP4A1 PTPN23 PTPRA PTPRF PTPRJ PTPRN2 PTTG1IP PYGB PYGL QDPR RAB10 RAB11A RAB11B RAB11FIP1 RAB11FIP5 RAB14 RAB17 RAB18 RAB1A RAB23 RAB25 RAB27B RAB2A RAB33B RAB35 RAB3GAP2 RAB5B RAB5C RAB7A RABAC1 RABEP2 RABGEF1 RAC1 RACGAP1 RACK1 RAD18 RAD23A RAD23B RALA RALY RAN RANBP2 RAP1B RARS1 RASSF10 RBBP4 RBBP7 RBCK1 RBIS RBM43 RBMX RCC2 RCCD1 RCOR1 RDH11 RDH14 RDX RECQL REEP3 REEP4 REEP5 RELL1 RER1 RETSAT RGPD8 RHBDL2 RHOA RHOB RHOD RHOT1 RIOK3 RNF114 RNF122 RNF126 RNF128 RNF13 RNF146 RNF148 RNF167 RNF168 RNF185 RNF186 RNF19A RNF213 RNF216 RNF24 RNF4 RNF5 RNH1 RNMT ROCK2 RP2 RPA1 RPL11 RPL12 RPL18A RPL19 RPL22 RPL3 RPL30 RPL38 RPL4 RPL6 RPL7A RPL9 RPLP0 RPN1 RPS10 RPS12 RPS15 RPS16 RPS17 RPS19 RPS2 RPS20 RPS21 RPS24 RPS25 RPS27A RPS3 RPS7 RPSA RRAS RRAS2 RRBP1 RSF1 RTCB RTRAF RUVBL1 RUVBL2 RYK S100A10 S100A11 S100A13 S100A14 S100A16 S100A4 S100A6 S100P SAAL1 SACK1H SAE1 SAFB2 SAMHD1 SAP18 SAR1A SARAF SAYSD1 SBDS SC5D SCAF4 SCAMP1 SCAMP3 SCAMP4 SCARB1 SCD SCD5 SCP2 SCRIB SDC1 SDCBP SDSL SEC22B SEC61A1 SEC62 SECTM1 SEMA4B SEPTIN2 SERPINB1 SERPINB6 SET SF1 SF3A1 SF3B1 SF3B2 SF3B3 SF3B5 SFN SFPQ SFT2D2 SFT2D3 SGPL1 SGSM3 SGTA SH3BGRL3 SH3BP4 SHARPIN SHMT1 SHROOM3 SIDT2 SIN3A SIVA1 SKP1 SLC12A2 SLC12A4 SLC12A6 SLC12A7 SLC12A8 SLC15A1 SLC15A4 SLC16A1 SLC16A10 SLC16A3 SLC16A4 SLC16A5 SLC17A5 SLC18A1 SLC18B1 SLC19A1 SLC19A3 SLC1A4 SLC1A5 SLC20A1 SLC20A2 SLC22A5 SLC25A40 SLC26A11 SLC26A2 SLC26A6 SLC29A1 SLC29A2 SLC2A1 SLC2A13 SLC2A3 SLC2A5 SLC2A6 SLC2A9 SLC30A1 SLC35B2 SLC35F5 SLC37A1 SLC38A1 SLC38A12 SLC38A2 SLC39A14 SLC39A6 SLC39A7 SLC3A2 SLC40A1 SLC43A1 SLC43A2 SLC43A3 SLC44A1 SLC44A4 SLC45A4 SLC4A2 SLC4A7 SLC5A1 SLC5A3 SLC6A6 SLC6A8 SLC6A9 SLC7A1 SLC7A2 SLC7A5 SLC7A7 SLC7A8 SLC9A1 SLC9A6 SLC9A7 SLC9A8 SLCO2B1 SLCO3A1 SLCO4A1 SLFN5 SMAD4 SMARCA5 SMARCD1 SMARCE1 SMC1A SMC2 SMC3 SMIM24 SNAP23 SND1 SNF8 SNRNP200 SNRPA SNRPA1 SNRPB2 SNRPD3 SNTB1 SNX2 SNX4 SNX5 SNX9 SORD SORT1 SOX9 SP100 SP140L SPART SPCS1 SPINT2 SPOP SPRTN SPRY1 SPTAN1 SPTBN1 SPTLC1 SQSTM1 SRI SRP14 SRP54 SRP72 SRPRB SRSF1 SRSF3 SRSF7 SRSF9 SSB SSH3 SSR3 ST13 ST14 STAM STAM2 STAMBP STAT3 STEAP2 STEAP3 STEAP4 STK25 STMN1 STT3B STX10 STX12 STX18 STX3 STX4 STX7 STX8 STXBP2 STXBP3 SUMO1 SUMO2 SUMO3 SUN1 SUPT16H SUPT5H SURF4 SUV39H1 SVIP SYNCRIP SYNGR2 SYS1 SYT7 TACSTD2 TAGLN2 TALDO1 TANK TAP1 TAP2 TAPBP TARBP1 TARDBP TARS1 TAX1BP1 TBC1D10A TBC1D15 TBC1D17 TBC1D23 TBCB TC2N TCEA1 TCEAL4 TCEAL9 TCF25 TCIRG1 TCP1 TDP2 TECR TESC TFF3 TFG TFIP11 TFRC TGFBR1 TGOLN2 THAP4 THEM6 TIMM8A TJP2 TKT TM7SF3 TM9SF3 TM9SF4 TMBIM6 TMC4 TMC5 TMC7 TMCO1 TMED9 TMEM106B TMEM134 TMEM165 TMEM184C TMEM185B TMEM230 TMEM41B TMEM45B TMEM51 TMEM59 TMEM63A TMEM67 TMEM87A TMEM87B TMEM9 TMEM94 TMEM9B TMPO TMPRSS2 TMPRSS3 TMSB4X TMT1B TMUB1 TMUB2 TMX1 TMX2 TNFAIP1 TNK1 TNKS TNKS2 TNPO1 TNPO2 TOLLIP TOM1 TOM1L1 TOM1L2 TOMM5 TOMM7 TOP2A TOP2B TOR1AIP1 TP53I11 TPD52 TPI1 TPM3 TPM4 TPP2 TPR TRA2A TRAF2 TRAFD1 TRAPPC10 TRAPPC13 TRIB1 TRIM25 TRIM28 TRIM32 TRIR TRPM4 TRPV1 TSC22D1 TSN TSPAN8 TSPYL1 TTLL12 TUBA1B TUBA1C TUBA4A TUBB TUBB3 TUBB4B TXN TXNDC17 TXNIP TXNL1 UBA1 UBA2 UBA3 UBA6 UBAP1 UBAP2L UBC UBE2C UBE2D2 UBE2I UBE2K UBE2L3 UBE2M UBE2N UBE2T UBE2V1 UBE2V2 UBE3A UBE4B UBFD1 UBIAD1 UBL7 UBQLN1 UBR1 UBR3 UBR4 UBXN1 UBXN4 UBXN7 UCHL5 UGP2 UIMC1 UNC45A UNC93A UPF1 USH1C USP10 USP11 USP13 USP14 USP24 USP25 USP28 USP3 USP32 USP34 USP36 USP42 USP48 USP5 USP7 USP9X VAMP3 VAMP5 VAMP7 VAMP8 VANGL1 VAPA VAPB VAT1 VCL VDAC1 VDAC3 VIL1 VPS13A VPS13C VPS25 VPS26A VPS26B VPS39 VPS45 VPS52 VRK3 VSIR VSNL1 VTI1A VTI1B WASF2 WDFY1 WDR11 WDR45B WDR48 WDR59 WIZ WLS WRNIP1 WWP1 XPO1 XPO7 XRCC5 XRCC6 YARS1 YBX1 YIPF1 YIPF3 YIPF4 YWHAB YWHAG YWHAH YWHAQ YWHAZ ZC3H14 ZDHHC13 ZDHHC20 ZDHHC3 ZDHHC5 ZDHHC9 ZFAND2B ZFTRAF1 ZFYVE16 ZFYVE19 ZFYVE28 ZMPSTE24 ZNF451 ZPR1 ZUP1
Column: pnas.2309902121.sd02.xlsx-Dataset_S2-Unnamed_1

Genes (386): ABCD3 ABHD14B ABRAXAS2 ACADSB ACAT1 ACBD5 ACO2 ACOT13 ACSL1 ACSL3 ACSS2 ADIRF ADISSP AFG3L2 AGK AGPAT5 AGPS AGRN AIFM1 AK4 AKR1C1 ALDH18A1 ALDH1B1 ALDH2 ALDH3A1 ALDH5A1 ALDOB ANXA13 AOC1 APMAP APRT ARHGAP17 ARHGEF10L ARPC1B ARPC5 ARPIN ASL ATAD1 ATAD3A ATL2 ATP2B1 ATP5F1A ATP5F1B ATP5F1C ATP5F1D ATP5MF ATP5MK ATP5PB ATP5PD ATP5PF ATP5PO BAX BCL2L1 BCS1L BSG C1QBP CA13 CA9 CALB2 CANX CAPS CAVIN1 CD2BP2 CDK1 CEACAM5 CHGA CISD1 CKAP4 CLDN3 CLMN CLUH CNN2 CNN3 COA3 COBLL1 COL18A1 COLGALT1 COQ9 CORO2A COX4I1 COX5A COX5B COX6C COX7A2L COXFA4L3 CPSF4 CPT1A CRAT CS CTSC CTSH CYB5R1 CYC1 DAP3 DARS2 DCAF7 DDC DGKA DHCR24 DHCR7 DHRS2 DLAT DLD DMBT1 DNAAF5 DNAJC13 DNTTIP2 DTD1 DYNC1LI1 ECH1 ECI2 ECPAS EEF1A2 EGFR ELAPOR1 ELP1 ENAH EPB41L1 EPHX2 EVPL FABP1 FADS2 FASTKD4 FBXO2 FDFT1 FECH FGFBP1 FHL2 FKBP11 FLOT2 FSCN1 FSTL3 FUCA1 GIGYF2 GLB1 GLRX5 GLS GM2A GMPPA GMPPB GNA11 GPA33 GPHN GRPEL1 GSTM3 GSTM4 H2AX H3-7 H4C1 HAAO HACL2 HEBP1 HLA-A HMGB3 HMGCS1 HSBP1 HSD17B12 HSPA4L HSPA9 HSPB1 HSPBP1 HSPD1 HSPE1 IDH3B IGF2BP2 IGF2R IL1RN IMMT INPP4B IQGAP1 KCTD12 KGD4 LAMTOR1 LARP4B LETM1 LMO7 LONP1 LPCAT2 LPP LRATD2 LRPPRC LRRC59 LY6D LYN MAK16 MCAT MCTS1 MFF MGST3 MMAB MME MMUT MRPL1 MRPL11 MRPL13 MRPL14 MRPL15 MRPL3 MRPL37 MRPL39 MRPL4 MRPL41 MRPL44 MRPL49 MRPL50 MRPS22 MRPS23 MRPS27 MRPS30 MRPS31 MRPS35 MRPS7 MSLN MT-CO2 MTCH2 MTHFD2 MTPN MTX1 MUC1 MYL6 MYL9 NAXD NDUFA10 NDUFA11 NDUFA7 NDUFA8 NDUFA9 NDUFB10 NDUFB4 NDUFB7 NDUFB9 NDUFS1 NDUFS2 NDUFS3 NDUFS5 NLN NOL11 NOMO1 NSDHL NUDT1 NUDT19 NUP85 NUTF2 OAT OCIAD1 OCIAD2 OLFM4 OSBPL3 OXR1 OXSR1 P4HA1 P4HA2 PADI2 PARD6B PAWR PCBD1 PCK2 PCYOX1 PDCD6IP PEPD PFDN4 PHF6 PLEKHA1 PLOD3 PM20D2 PNPT1 POFUT1 POLDIP2 POLDIP3 POLE3 POLR1A PPL PPP1R1B PPP4R1 PPT1 PRDX3 PRDX4 PRKAR2A PRRC2C PSCA PSMG3 PTRH2 PUS1 PYGB RAB3GAP1 RBCK1 RBM22 RBPMS RNF114 RPL13 RPL21 RPL27A RPL3 RPL36AL RPL4 RPL6 RPN2 RPS8 RRAS2 RRM2B S100A11 S100A4 SACK1H SAMM50 SARS2 SCAMP2 SCD SCRIB SDHA SEC63 SERPINB5 SFT2D3 SFXN3 SH3BGRL SH3BGRL2 SLC12A2 SLC16A1 SLC25A1 SLC25A10 SLC25A11 SLC25A13 SLC25A24 SLC25A3 SLC25A5 SLC25A6 SLC27A2 SLC2A1 SLIRP SMARCA4 SMYD5 SNCG SP100 SQOR SRPRB SSH3 SSR4 STK39 STOML2 STT3A SULT1A3 SVIL TACO1 TACSTD2 TAGLN TBC1D4 TBL2 TECR TES TIGAR TIMCC TIMM44 TIMM50 TMEM33 TMX1 TOMM22 TOMM40 TPM4 TRAP1 TRIM16 TRIM25 TRIP13 TSPAN8 TST TWF2 TXN2 UAP1 UBXN4 UFM1 UGT1A6 UNC45A UQCC2 UQCRB UQCRH UTRN VAMP3 VDAC1 VDAC2 VDAC3 VILL VSNL1 WASL WTAP YARS2 ZNF185 ZNF598 ZYX
Column: pnas.2309902121.sd03.xlsx-Dataset_S3-Dataset_S3

Paper: PMC10962967 (part 1 of 2)
